Paper: PMC6000681
Source: Rummagene, which extracts columns of genes from supplementary tables. Genes are given as human symbols even where the study used another organism, and not in the table's order.

Column: zgfazz-13-1-22.nxml--Name
Caption: 基因芯片检测（图 4）共得到表达差异的基因745个（Ratio≥2.0或Ratio≤0.5），其中实验组相对对照组上调2倍以上的基因数目有556个，实验组相对对照组下调0.5倍以上的基因数目有189个。所获得的基因通过NCBI Pubmed检索其功能。这些表达差异基因涉及原癌基因、抑癌基因、细胞周期蛋白、凋亡、免疫相关、信号转导、蛋白翻译合成及一些功能未知的基因。进一步筛选出63个与癌症转移密切相关的基因，其中上调基因42个，下调基因21个，在上调及下调基因中，部分基因经文献检索功能与本实验上下调关系不符，如上调基因为抑癌基因，下调基因为癌基因等，遂予以剔除，最终选定与本实验目的相关的介导肺癌转移的基因38个，其中上调基因25个，下调基因13个，列于下表（表 1，**表 2**  下调基因及其功能简述The down-regulated genes and brief introdutions of theri functionsENSG00000073111ENSG00000112576ENSG00000140961ENSG00000077782ENSG00000168003ENSGOOOOO204389ENSG00000175793ENSG00000013810ENSG00000196405ENSG00000170515ENSG00000101412ENSG00000088205ENSGOOOOO204463
Genes (12): CCND3, DDX18, E2F1, EVL, FGFR1, HSPA1A, MCM2, OSGIN1, PA2G4, SFN, SLC3A2, TACC3

Column: zgfazz-13-1-22.nxml--Gene-id
Genes (11): CCND3, DDX18, E2F1, EVL, FGFR1, MCM2, OSGIN1, PA2G4, SFN, SLC3A2, TACC3
